Paper: PMC7841430
Source: Rummagene, which extracts columns of genes from supplementary tables. Genes are given as human symbols even where the study used another organism, and not in the table's order.

Column: Table_2.DOCX-0-CeRNA_gene_ID; Table_2.DOCX-0-Name
Caption: predicted target mRNAs of the LINC00167 by starbase online software2 (data are shown in **Supplementary Table 1**)  The ceRNA interaction network of LINC00167  Click here for additional data file
Genes (32): GSK3A, CYGB, TBC1D3L, CACFD1, LAMTOR4, ZNF653, CLEC2L, GRAMD1A, MCOLN1, LRATD1, PRKDC, MACROD1, ARL8A, CALB2, NFKBIB, SLC2A4RG, NDUFC2-KCTD14, CAPN15, MMP15, SSH3, TGFB1, TNS2, MYL6B, TBC1D3K, ZNF628, LSP1, REXO1, CHCHD10, JUND, ZNF865, CPLX1, WDR46
